Paper: PMC7485777
Gene lists read by software from the paper's tables and supplementary files (Rummagene). Names were converted to human gene symbols, whatever the organism studied; row order is not kept.

Column: pone.0239131.s003.xlsx-Covered_bases_probe_design-Target_gene
Caption: were designed for the SureSelectXT2 Target Enrichment System using SureDesign software suite (Agilent Technologies) (**S1 Table**)  Positions covered for MPS and coverages of target regions.(XLSX)  Click here for additional data file
Genes (5): SLC24A5, TYR, TYRP1, SLC24A4, IRF4
